Paper: PMC10201586
Source: Rummagene, which extracts columns of genes from supplementary tables. Genes are given as human symbols even where the study used another organism, and not in the table's order.

Column: mmc1.xls-Supplementary_Table_4-Unnamed_1
Caption: Multimedia component 1
Genes (551): KIF21A, DNAAF9, SLC6A1, ZNF664, VPS13B, MEIS2, RAP2C, TTYH3, PTBP3, SLC50A1, ESRRG, E2F7, CDIP1, PPFIA1, LIN7A, SUMO1, PRDM1, RB1CC1, NFAT5, CNTNAP1, GLRA2, STIMATE, USP32, EIF4A1, HMGXB3, TIMM17A, ARHGAP24, MMP15, TMEM87B, TBL1X, ATP6AP2, SMARCD1, SYNPO2L, QKI, LPGAT1, ZNF740, POLH, TFAP2D, SACM1L, FGFR1, UNK, TMEM200B, KCTD20, IQGAP2, SLC35F5, UBE2Z, RAB5C, PPP2R5E, PTBP2, CTBP2, PCDH1, WIPF2, CNNM4, TEAD1, ZBTB16, RAB30, MAN1A2, SP3, IRAG1, AFTPH, PSEN1, DDX3X, SYAP1, CDK5R1, PPFIA2, MED12L, TPM3, FTL, TAGLN2, SFXN5, UBE2K, DCUN1D4, CCN2, VAT1, PPFIA3, MID2, RHOA, RBMS1, ZBTB38, LHFPL6, KLHL5, CTSV, C1QL1, PEX5L, WASF2, DBNL, HPCAL4, NMT1, AKAP9, SOX8, SLC7A8, KNDC1, ZBTB10, FBXW11, SLC25A39, CHD2, UBFD1, SOX4, ARHGEF9, CSTF2, TET3, ZBTB20, COL25A1, FOXN1, ADCY5, SRGAP3, MRGBP, PLXNA3, ADCYAP1, UNC80, TMEM121B, CAPN5, SH3GL2, EYA1, DPYSL4, DMXL1, KCND3, MFSD6, TJP2, FGF1, FSCN1, ALDH5A1, PCSK6, KLHL11, WTAP, UBA2, CDYL2, PDIK1L, PRDM16, SLC4A1, ELFN1, MRTFB, MIER3, SHISA5, CEP128, SLC39A1, EPHA7, KCNA6, FAM117B, CMPK1, TMEM33, YES1, TOR2A, TENM1, HIVEP2, VPS54, TPD52, SGK1, FAM43B, RIMS1, MYRF, ERMP1, SEMA4G, NUP153, MTCL3, BHLHE41, LETMD1, ANKRD28, RCE1, HHIP, DUSP7, HS3ST5, MLLT3, KIAA0232, MTMR4, FOXG1, PRELID3B, SIMC1, SLC33A1, NELFA, ZNF710, SLC25A37, WNT4, BCL2L1, PTPRK, ADCY6, MIGA1, FOXC1, SERTAD4, GPM6A, PRKCB, ZNF385A, FST, SRSF10, GRM7, TRHDE, SF3B4, MAML1, SLC27A4, NCKAP5L, LRRC7, PER1, ASH1L, NHSL3, DYNC1LI2, CSRNP1, MTCL2, SCOC, BCL2L2, CSNK1G3, BICC1, VIRMA, INSR, RFX3, USH1G, EIF3J, SIRT1, WDR45, CD47, GRID2, PTPN22, LEPROTL1, VAMP3, UNKL, OPCML, CERS2, CEP85L, NFIA, CNNM2, GABBR2, ARHGDIA, ATRX, TMOD3, KCNJ12, TNFRSF10B, SPTSSA, CDK8, BTBD10, SCN2B, COL8A1, TGOLN2, ZHX3, SLC41A1, POU6F2, FBXL2, ITPRIPL2, SNRK, FOXP2, DUSP1, PPP6R3, TRAM2, FOSL2, OTUD4, XPO4, VAPB, PTMA, CHD3, CACUL1, DOLPP1, ACTR1A, NIPA1, TAFA5, UBE2Q1, THRAP3, CELF1, TXLNA, RWDD2A, LHX5, PITPNM2, ACTN4, CRK, PIP4K2B, SOCS2, MEIS1, IP6K1, TENT4B, CALM1, AAK1, JAZF1, SYT2, DDX3Y, SLC8A2, VPS4B, ARX, SUPT16H, LAMB3, SLC7A2, PTPRT, ESYT2, PURB, GRIA2, SCN1A, YPEL2, GBA2, ANKRD44, TRAF3, EPHB4, SLC30A7, HAPLN1, GIGYF1, WIPI2, GABPB2, FOXP4, BBOF1, POU4F1, BAZ2A, TNIK, FLVCR1, ENC1, CPNE3, ELAVL1, GXYLT1, DLG2, ZC3H14, RBMX, KPNA6, AP2M1, RAVER1, MMGT1, MYH9, FRS2, FBXL19, ANKRD12, PITPNM3, LDLRAP1, CAPN15, PHTF2, NFIB, GOLGA3, FGF12, ABCC1, FOXL2, ZBTB4, IMPG1, HOXA9, MSN, CRLF3, RUNX1T1, RPL17-C18orf32, SF3B1, AFAP1, FOXP1, SIX5, HLF, ELMO1, WDFY2, ZBTB35, SRPK1, LHX9, DSTYK, ATP6V0D1, FBN1, FAF2, HIC2, SNX30, TFE3, MECOM, RARB, ZBTB7B, STARD13, PEAK1, SPTLC2, DIAPH2, DOT1L, TGFB2, ACAT2, DAPK2, PAX7, UNC13A, HS2ST1, MPPED1, PDE7A, SDC2, HSPA4L, PTBP1, MAML3, CAMK1D, ARRB1, CLTA, LIN28B, SPTY2D1, FOXK2, NAGS, ZHX1, LDOC1, EFNA4, PAN3, MTX3, CCNT1, PRRT2, ACVR2B, LTBP1, PTPRD, PCDH17, SGSM1, KLF7, SGMS2, PIK3C2A, SMPD4, MCL1, GABARAPL1, NCAM2, SEPHS2, NWD2, PPP2CA, MAEA, RFFL, USP6, PPP2CB, ZNRF3, VTI1B, DLGAP3, RBPJ, RIDA, UBE2Q2, CPLX2, ATP2A2, ARL3, ADAMTS5, GARNL3, SH3PXD2B, UBXN7, EYA4, MRFAP1, DNAJC3, FBN2, NELL2, KLHDC10, TOB2, CYRIA, ADGRL1, DLX3, SEC61A1, EPOP, ZNF436, TMEM170B, XPO1, ARHGAP39, NNAT, ARPC5, ARFIP2, SORBS3, OTUD7B, TBPL1, SOBP, LIN7C, LANCL2, NRIP3, TMEM167A, SGTB, EDEM1, TENT5A, B3GNT9, LZTS2, EXD2, RAPH1, PTPRZ1, GDI2, TRIM55, SLC52A2, LASP1, GAB2, SESN1, BCORL1, BNIP3L, GDNF, NUP160, NDRG1, FBXO30, SYT1, CMTM4, PFKFB3, EGFR, PRAF2, KIRREL1, GDF11, MARF1, ANKRD52, LZTS3, ZC3H7A, PFN2, GPR173, VAMP2, ESYT1, CASC3, PWWP2B, CDK13, PTPN3, ZBTB14, SV2A, TGFBR1, CACNA1B, DCBLD1, ZNF362, PPP2R2D, CKAP4, P2RX4, RIC1, PPP1R9B, TPM4, TCF7, WDTC1, SLC6A6, ANK2, MECP2, FAM199X, GCH1, AK2, AIF1L, TLCD3A, UCK2, EMP2, MRC2, MAP3K3, MAP4, PLEKHA3, FAM13A, COL1A1, AQP1, SPRY4, SMARCA2, BTBD3, FOXN3, RGL1, SLC30A3, SGPP1, IDH1, SEC61B, EEF1A1, GREB1, YIPF4, KMT2C, ZC3H11A, SLC30A5, ID4, PREX1, ARHGAP12, RTN4RL1, STXBP6, CRTAM, TSPAN18, SP1, MLXIP, ZNF395, TFG, NR6A1, TTPAL, DDX19B, ZNF217, ST8SIA3, CELF6, ZNF280C, PTH1R, CREB5, ELF2, STX5, SLC25A36, GRM5, DNAJB1, CMTM6, NUS1
